Paper: PMC12151457
Source: Rummagene, which extracts columns of genes from supplementary tables. Genes are given as human symbols even where the study used another organism, and not in the table's order.

Column: ja4c09428_si_001.pdf-21-H2
Genes (6): C12orf57 C3 C4A C7 C9 HMX1
